Paper: PMC6962646 (part 5 of 15)
Source: Rummagene, which extracts columns of genes from supplementary tables. Genes are given as human symbols even where the study used another organism, and not in the table's order.

Column: mmc2.xlsx-StemCell_Genesets_2018-Unnamed_122
Caption: (Figure S6C). Direct, pairwise comparison of gene set enrichment analysis (Schwarzer et al., 2017) (**Table S3**)  Table S3. Gene Sets for Gene Set Enrichment Analysis
Genes (75): ACAN, ADCY7, ADGRD1, AGPS, AKAP19, ARV1, C1QB, CALCRL, CCNB2, CELF2, CHD7, CP, CREB5, CSF1R, CXCR5, CYTIP, DBF4, DDAH2, DRD4, EIF2AK3, EMP2, EVA1B, F11R, FARP2, FBXO6, FLT3, GAGE1, GATA6, GLYATL1, HNRNPR, IL18RAP, IQCE, ITPR2, LITAF, LYSMD1, MAGED1, MLYCD, NAP1L2, NCKAP1, NFAT5, OAS2, P2RX1, PDZK1IP1, PHLDB1, PLPP1, PODN, POU2F2, PPIL6, PRIM1, PTGS2, RASGRP2, RFC2, RGS10, RHOU, SACM1L, SAR1A, SFI1, SFRP1, SHISA2, SLAMF6, SLCO3A1, SNRNP200, SPZ1, SRRM3, STYK1, TAL1, TCEAL9, TFPI, TGM2, TIPIN, TNFSF13, TRIM65, WDR83, ZCCHC18, ZEB2

Column: mmc2.xlsx-StemCell_Genesets_2018-Unnamed_123
Caption: (Figure S6C). Direct, pairwise comparison of gene set enrichment analysis (Schwarzer et al., 2017) (**Table S3**)  Table S3. Gene Sets for Gene Set Enrichment Analysis
Genes (68): ACKR1, ALDH1A1, AMER2, ANOS1, APOBEC3H, ARHGAP6, ARID5A, ARSD, ASB4, BACE2, C1QTNF1, CALN1, CAPG, CBLN2, CDH6, CHST2, CMTM2, CYBRD1, DUSP9, ENPP2, ERG, FCN1, GBGT1, GPR101, HDAC10, HMGB2, HSD17B12, IGSF6, ITGA6, ITIH5, ITSN1, KCNE1, KLF6, LYSMD2, MAP3K20, MPZL1, MX2, MYF6, MYH10, NAV2, NES, NFKBIZ, NUF2, ORM2, OTULINL, PHLDA3, PIP4P1, PRR13, PRRG4, RAB31, RAC1, RASSF4, RORA, RPLP2, S100A6, SELENOI, SLC5A1, SLC5A9, SLCO5A1, SNAPC3, SNRNP25, SUV39H2, TIMP2, TMEM61, TNFRSF10C, TUG1, VCF1, WDR91

Column: mmc2.xlsx-StemCell_Genesets_2018-Unnamed_124
Caption: (Figure S6C). Direct, pairwise comparison of gene set enrichment analysis (Schwarzer et al., 2017) (**Table S3**)  Table S3. Gene Sets for Gene Set Enrichment Analysis
Genes (74): ACOX1, ACP5, ADAMTSL4, ANP32E, APLP2, AURKA, B4GALT6, BCL2, BCL9, CACNA1B, CAPG, CCDC30, CDK5R1, CENPO, CHUK, CIDEB, CLEC10A, CLEC6A, CLEC7A, CMTM7, CSF2RB, CST7, CXCR2, CYB5R3, DEPTOR, DUSP6, EGR3, EP400, GRAMD1C, H1-5, HBB, HSPA14, IL37, IRF7, KALRN, KRT23, LEPR, LHX2, MAP2K5, MMEL1, NAGA, NBPF14, NICN1, NME3, NOXO1, PDX1, PHOX2A, PLAGL1, PLEK, PLPP3, PRC1, PRNP, QRFP, RMDN3, RPLP1, S100A8, SCARF2, SLC25A19, SLC51A, SNX25, SNX29, SOCS2, SOCS3, SORD, STK32B, STON2, TMCC1, TMEM216, TPST1, VIPR2, XPNPEP1, YES1, ZFAND5, ZNF503

Column: mmc2.xlsx-StemCell_Genesets_2018-Unnamed_125
Caption: (Figure S6C). Direct, pairwise comparison of gene set enrichment analysis (Schwarzer et al., 2017) (**Table S3**)  Table S3. Gene Sets for Gene Set Enrichment Analysis
Genes (73): ACSM3, AGRN, ALDH1A1, ANG, ASPHD2, ATOSB, BCAS4, BGN, BUB1B, CDCA7, CITED1, CKAP4, CNMD, CYLD, DDAH1, DUS3L, ELF2, EPAS1, ESAM, FARP1, GATA6, GNS, HAUS2, HDGFL2, HOXA5, HSPD1, HYPK, ITGAL, ITPRID2, KCNA6, KCNK12, KCTD3, KRT18, KYAT3, MAP3K1, MAP4K1, MEF2C, NAA38, NAIP, NAMPT, NIPSNAP1, NIPSNAP3A, NPFF, OSBPL10, OTUD3, PDGFRA, PFDN6, PGAM5, PHAX, PKP4, PLEKHG3, PLOD3, POFUT3, POFUT4, PRMT1, PRMT5, PRX, RAP1A, S100A9, SHANK3, SLC1A4, SLC35F2, SLC44A1, SNAP23, SPINT2, ST3GAL6, SUCLG2, TGFBI, TMEM40, TYROBP, UTP18, XYLT2, ZBTB4

Column: mmc2.xlsx-StemCell_Genesets_2018-Unnamed_126
Caption: (Figure S6C). Direct, pairwise comparison of gene set enrichment analysis (Schwarzer et al., 2017) (**Table S3**)  Table S3. Gene Sets for Gene Set Enrichment Analysis
Genes (71): ALDH1A1, ANO6, ARMCX1, AURKA, BCL2, BICDL2, C3, CBR1, CD44, CKAP4, CLEC18A, COL8A1, COLQ, CSAD, CSF3R, CYP2C8, DCBLD2, EEF1B2, EMP3, EPB41L4A, FAHD2A, FAM13C, FCRL2, GAK, GSPT2, GUK1, HR, HSPE1, IGDCC4, IRX3, ITGA10, KCNE5, LAG3, LYPD2, MARK3, MID1IP1, MSRB1, MYO1C, NOXRED1, NPR3, NRIP1, NUP210L, NWD1, OAS1, PADI2, PCK1, PDGFA, PIERCE1, PIWIL2, PLCB4, PLEKHG2, PLK2, POLE2, PRELID2, PTGER3, RGS6, SATB2, SCPEP1, SCRG1, SH3BP4, SYK, TAF1D, TBCC, TESC, TFPI, TLR10, TPX2, TRIM10, WNT7A, ZDHHC21, ZNF185

Column: mmc2.xlsx-StemCell_Genesets_2018-Unnamed_127
Caption: (Figure S6C). Direct, pairwise comparison of gene set enrichment analysis (Schwarzer et al., 2017) (**Table S3**)  Table S3. Gene Sets for Gene Set Enrichment Analysis
Genes (70): ABCG1, ADGRE1, ADSS1, AGTRAP, AJUBA, ASIC1, ATF4, B3GALNT1, BCL6B, CA3, CACNB2, CCDC34, CCNG1, CD36, CDRT4, CEP70, CLEC4A, CYFIP1, CYTIP, DIPK1A, DYNC1H1, EPB41L4B, FAM167A, FLNA, FZD2, GHR, GHSR, GPX4, GRM8, HIP1R, HMGA2, HMOX1, HOXA5, IGSF6, KCNMB1, KCTD20, KIT, LAMP2, LIMD2, MATN1, MCM2, MCUR1, NCKAP1, NECAB1, NPHP1, NPL, OAS2, PAX9, PCDH1, PDE6C, PHYHD1, PNMT, POLE2, POU5F1, RAB31, RBPMS, RHOU, SERF2, SIRPA, SLC2A3, TBC1D9, TNFSF13B, TRMT2A, TTYH1, TUSC3, UGGT2, USP34, ZEB1, ZEB2, ZNF654

Column: mmc2.xlsx-StemCell_Genesets_2018-Unnamed_128
Caption: (Figure S6C). Direct, pairwise comparison of gene set enrichment analysis (Schwarzer et al., 2017) (**Table S3**)  Table S3. Gene Sets for Gene Set Enrichment Analysis
Genes (72): ACE, ADAMTS4, ADARB1, ADH4, AGK, ASH2L, CARMIL1, CD4, CD96, CDC42BPB, CDC6, CENPL, CES5A, CFI, CHST4, CLCF1, CYBA, CYSLTR2, DGKZ, EBF1, ECE2, EPHA5, FAM20C, FCGR1A, FEZ1, HRH2, HSP90B1, IARS1, IGSF22, IL6R, ITM2A, KCNS2, LRRC28, MAL, METTL14, MYRFL, NCAPG, NCS1, NPDC1, NRG1, OGFRL1, OGT, OMD, PAX8, PCP4, PDC, PIGC, PIP4P1, PMM1, POGLUT2, PWP2, RBBP9, RGS18, RIPPLY2, RNF149, SERPINB5, SFT2D2, SIRPB1, SMAD1, SST, SULF2, SULT1A1, TOR1A, TREML4, TRPC1, TYROBP, VAV2, VDR, VEZT, WDR49, ZNF165, ZXDB

Column: mmc2.xlsx-StemCell_Genesets_2018-Unnamed_129
Caption: (Figure S6C). Direct, pairwise comparison of gene set enrichment analysis (Schwarzer et al., 2017) (**Table S3**)  Table S3. Gene Sets for Gene Set Enrichment Analysis
Genes (70): ABLIM2, ATM, ATP2C1, BLVRB, BST1, CDK16, CSNK1D, CSTA, CTNNAL1, CXCL1, DCPS, DKC1, DNAJC5B, EBF2, EFHD2, ERC2, FAM20C, FOXD4L3, FOXP1, GAS1, GNB5, GYPC, HLA-B, HNF1B, IFNA2, IFRD1, IGFBP2, ISOC2, ITGAX, ITSN2, KDR, KRTAP19-5, MAPK12, MCM3, MCM8, MFAP2, MIB1, MSH6, NAPSA, NR1I4, NRP2, OPTN, PAX7, PBK, PCP4L1, PDIA3, PMP22, PRKAR2B, PYGM, RBM47, RRAGD, RYR3, S100Z, SACS, SAMHD1, SBNO1, SESN3, SLC11A1, SMARCA1, ST3GAL1, TCF19, TERF1, TEX2, TGFBI, TNXB, TRO, UGGT1, UQCR10, ZFHX3, ZNF483

Column: mmc2.xlsx-StemCell_Genesets_2018-Unnamed_130
Caption: (Figure S6C). Direct, pairwise comparison of gene set enrichment analysis (Schwarzer et al., 2017) (**Table S3**)  Table S3. Gene Sets for Gene Set Enrichment Analysis
Genes (72): AKAP19, ARHGEF5, ARRDC4, ASPRV1, ATXN1, AURKB, CD99, CITED2, CMKLR1, COL5A3, CYTIP, DMD, DOCK9, DYNLT2, EBF3, EIF5A, EMILIN2, ERG, FABP5, FAM20C, FSTL1, GPRASP2, GUSB, GYPB, HDGFL3, IFIT1, IGF2R, IP6K1, KIF6, LILRB3, LIMS3, MCOLN3, MLH3, MSLN, NAP1L3, OAF, OSBPL10, OVGP1, PAX2, PCK2, PDE2A, PDLIM5, PKNOX2, POLE, POLQ, PPP3CC, PROCR, PSTPIP1, PTTG1, PUDP, PVR, QKI, RAD51B, RTN4R, SATB2, SCMH1, SCML2, SFTPD, SLC15A3, SLC30A5, SLC5A6, SLC71A1, SORD, SRRT, STARD13, SYTL4, TJP1, TSHR, U2AF1, UBTD1, VAV3, ZFTA

Column: mmc2.xlsx-StemCell_Genesets_2018-Unnamed_131
Caption: (Figure S6C). Direct, pairwise comparison of gene set enrichment analysis (Schwarzer et al., 2017) (**Table S3**)  Table S3. Gene Sets for Gene Set Enrichment Analysis
Genes (72): CCDC85C, CCR2, CD244, CD86, CHRM3, CLEC4E, CMTM8, COL8A1, CTIF, E2F2, ELP1, ERMP1, EVL, FLI1, FLT3, FUBP3, GADD45G, GALNT18, GLRX2, GLYCTK, GOLGA7, GRP, GUCY1A1, HMOX1, HOXB3, IL18, ITGB2, KIT, KLF10, KLF4, KLK12, MACROD1, MAP1LC3A, MECOM, MOB1A, MYCT1, NACC2, NALF2, NDRG3, NR3C1, OASL, OSBPL3, PACSIN3, PAWR, PCNP, PHF21B, PHKA2, PHTF2, PLAG1, PLPP7, POLR3K, PRMT8, PTPN22, RAB38, RANBP2, RGS19, RPS21, SGO1, SLCO1C1, SLCO4C1, SMAD1, SPI1, SUV39H2, TIMP2, TM4SF1, TMEM108, TRADD, TRPV5, TSSK2, TTC39B, UBB, WARS1

Column: mmc2.xlsx-StemCell_Genesets_2018-Unnamed_132
Caption: (Figure S6C). Direct, pairwise comparison of gene set enrichment analysis (Schwarzer et al., 2017) (**Table S3**)  Table S3. Gene Sets for Gene Set Enrichment Analysis
Genes (64): ADPRH, ARG1, ARPP21, CAMKK2, CCL24, CD247, CD44, CD63, CEACAM3, CHAC2, CNIH3, CORO6, COTL1, CTSH, CTTN, DHRS3, DRAM2, DUOXA2, EFHD1, ERO1B, ETS1, FHL2, FRMD1, FXR1, FYB1, H1-0, HACD4, HAS2, IL21R, ILF3, JAML, KCTD3, LGI4, LILRB4, LY86, MEIS1, METRNL, MOB4, MT1A, NAP1L3, OVOL2, PCP4, PCP4L1, PDE4D, PIK3R1, PLA2G7, PREX1, PROCR, REG3A, RPS19, RUNX2, SGK1, SIPA1L3, SLC2A6, SLC6A13, SNX2, TBX5, TNFRSF14, TRPC1, TUBA8, TXN, UCHL1, ZNF616, ZNF813

Column: mmc2.xlsx-StemCell_Genesets_2018-Unnamed_133
Caption: (Figure S6C). Direct, pairwise comparison of gene set enrichment analysis (Schwarzer et al., 2017) (**Table S3**)  Table S3. Gene Sets for Gene Set Enrichment Analysis
Genes (64): ADM, AIM2, CAMK4, CCDC34, CCDC38, CD44, CENPA, CIDEB, CLCN3, CLEC1B, CNNM2, CORO2A, CYTIP, DCUN1D1, DRC12, EFNA5, ENTPD1, ESM1, FYB1, GAS2L1, GNAQ, HNRNPA1, HS6ST1, IL18, IMP4, KAZALD1, KLF4, KLHL3, KRT32, LCN2, LDLRAD4, MGAM, MMP17, MORC4, NAP1L3, NCAPG2, NRCAM, OR2B11, OVOL1, PDE5A, PDGFB, PDGFC, PDGFRB, PFKFB2, PKM, PLD1, PRPF40A, PSD4, PTPN18, RASGRP3, RUFY1, SCML1, SERPINB8, SLC7A8, SNTN, SOX18, SOX9, SRSF10, STOX2, SUN3, TACR1, TNFSF4, TREML1, YIPF4

Column: mmc2.xlsx-StemCell_Genesets_2018-Unnamed_134
Caption: (Figure S6C). Direct, pairwise comparison of gene set enrichment analysis (Schwarzer et al., 2017) (**Table S3**)  Table S3. Gene Sets for Gene Set Enrichment Analysis
Genes (68): ALDH1A1, ANO9, ARRDC2, BCL2A1, BHLHE23, BNIP3L, C2CD5, CCNE2, CD33, CEP135, CLEC11A, CLEC6A, COBLL1, CSF1, CYSTM1, DAB2, DAPP1, EFNB2, ESRP1, GALNT5, GHRL, GSTA4, H2AC12, HYOU1, IL6ST, INCENP, KCNA5, KRT1, LMO4, MMP7, MST1, MT1F, MUC5AC, NCEH1, NEIL3, NFKBIL1, NXT2, OAS2, ORC5, OSTM1, PAIP1, PARD3, PDGFRB, PGAP1, PHYHD1, PKP2, PLA2G15, PRLHR, REEP1, SHCBP1, SLAMF6, SLPI, SMS, SOX3, SWAP70, TMEM106B, TMEM184C, TRABD2A, TSPAN8, TTYH1, TUBA8, TWIST1, UMODL1, USP46, ZCCHC2, ZNF358, ZNF589, ZNF91

Column: mmc2.xlsx-StemCell_Genesets_2018-Unnamed_135
Caption: (Figure S6C). Direct, pairwise comparison of gene set enrichment analysis (Schwarzer et al., 2017) (**Table S3**)  Table S3. Gene Sets for Gene Set Enrichment Analysis
Genes (71): ACAA2, ALOX15, ANXA5, ARHGAP29, ARL4C, ARMCX1, ATP6V1B2, CADM1, CCDC68, CCND3, CD300LF, CD36, CKAP4, CNRIP1, COL16A1, CSF2RB, DIO3, EEF1E1, EGR2, EML6, ERLIN2, EVI2B, F2RL1, FABP4, FBLN1, FYTTD1, GPR161, IL6R, IL7R, IPMK, JAK3, KRTAP1-5, LAYN, LOXL4, LRATD2, LY86, MAN1C1, MPEG1, MS4A4A, MTF2, OR52K2, OSMR, OSR2, PCDHGC5, PFN2, PICK1, PLAGL2, POGLUT3, PPBP, PREP, PRKAB2, PRR11, PRRG3, PRRT3, PTGS2, RAB6B, RORA, RSPO2, SLC11A1, SLC67A1, SMR3B, SOD2, SOWAHD, SQOR, SS18, SSX2IP, STRBP, UBE2C, UBTD2, VCAN, VEGFA

Column: mmc2.xlsx-StemCell_Genesets_2018-Unnamed_136
Caption: (Figure S6C). Direct, pairwise comparison of gene set enrichment analysis (Schwarzer et al., 2017) (**Table S3**)  Table S3. Gene Sets for Gene Set Enrichment Analysis
Genes (67): AFAP1, AK4, AMHR2, ANKFY1, ATP6V1C1, B3GNT8, C1R, CD164, CDC20, CLDN11, CLEC1A, CLEC3B, CMTM3, CNDP2, COL11A1, COL1A1, CRACDL, CREM, CSMD1, DRAM1, DYNLT1, EGR3, ERLIN2, FCER1G, GATD3, GUCY2D, GZMH, HACD4, HOXA3, IARS1, IGSF22, IPO7, IRAK3, ITLN1, KCNA1, KLHDC1, LAG3, LCOR, LIF, LPXN, MAB21L2, MREG, MTM1, NETO1, NPC2, OPTC, PCSK6, PFN2, PHGDH, PLEKHO1, RBPMS, RHBDL1, RRM2B, SERPINB1, SERPINF1, SMPDL3A, TEK, TIGD3, TM6SF1, TNFSF14, UBE2D1, UNC5C, VAMP5, VEGFA, XRCC4, ZSCAN12, ZWINT

Column: mmc2.xlsx-StemCell_Genesets_2018-Unnamed_137
Caption: (Figure S6C). Direct, pairwise comparison of gene set enrichment analysis (Schwarzer et al., 2017) (**Table S3**)  Table S3. Gene Sets for Gene Set Enrichment Analysis
Genes (68): ABCA5, ADGRG6, ADGRL1, AEN, AMY2B, ANXA5, BACE2, C11orf87, C8orf48, CAMTA2, CCR9, CENPK, CITED4, CLDN7, CNTRL, COL23A1, CP, CSNK1G3, CSNK2A2, CTDSPL, CYGB, DUSP6, EN1, EPAS1, FAM222A, FCGR2B, FLT1, GCK, GCLC, GSTM1, IL13RA1, KAT6A, KLHL13, LAMTOR1, LIN7A, LRRC37B, LUZP2, MMP28, MXD3, MZF1, NELL1, NME4, OCIAD1, ONECUT3, PADI4, PAICS, PBX3, PDE4DIP, PIR, PKP2, PNPT1, PROM1, RAB13, RDH11, RHBDF1, RIMBP3, SAMHD1, SELL, SGCE, SH3GLB1, SKA3, SLC12A2, TBXA2R, TEX15, TFPI, UNC5CL, UTF1, VGF

Column: mmc2.xlsx-StemCell_Genesets_2018-Unnamed_138
Caption: (Figure S6C). Direct, pairwise comparison of gene set enrichment analysis (Schwarzer et al., 2017) (**Table S3**)  Table S3. Gene Sets for Gene Set Enrichment Analysis
Genes (70): AHSA1, APTX, ARHGAP18, ASPNAT, ATP5F1B, BTC, CARD16, CD36, CD44, CENPV, CENPW, CHRNA5, CLIC2, CNN1, CNP, CPD, DEPDC1B, DHRS11, DPH3, DTL, EFNA1, EN2, FAM169A, FAM185A, FGR, FLI1, FOXD4L4, FXYD1, GABRE, GCHFR, GSTA4, GUCY2D, H4C5, HABP4, HEMGN, HOXA13, HOXB13, IL9R, JMJD6, KIAA0040, LETM2, LRFN3, LY6S, MPO, NAB1, NBEA, NCALD, NCF4, NCKAP5L, NEK6, OLIG3, PIAS2, PKIB, PLD2, POU2AF1, PTPN14, SELENBP1, SERPINE1, SLCO1C1, SMC2, STXBP4, TGFBI, TNIK, TOP2A, TOX, TPD52L2, TRPC1, VPREB1, WIPI1, WNT10A

Column: mmc2.xlsx-StemCell_Genesets_2018-Unnamed_139
Caption: (Figure S6C). Direct, pairwise comparison of gene set enrichment analysis (Schwarzer et al., 2017) (**Table S3**)  Table S3. Gene Sets for Gene Set Enrichment Analysis
Genes (68): ADGRG7, ALX3, ANGPT1, AQP9, ATP6V0A1, BLVRB, BSG, C1orf210, CDT1, CPE, DNAJB4, EOMES, ERICH5, EVI5, FAM177A1, FAM184A, FARP1, FTH1, GMDS, GNA14, GOLIM4, HYOU1, IGLL1, INSM1, INVS, JUNB, LILRA2, LITAF, LYPD3, MET, MICB, MPZL2, NCOA7, NHLRC3, NOTCH1, NUSAP1, NYNRIN, OLFM1, OLIG2, ORC6, P2RY11, PATJ, PCSK1N, PHYH, PKP3, PLD4, PLEKHA8, PMAIP1, PPP3CC, PRB3, PTCH1, QPCT, RC3H2, RYR1, SIDT1, SKAP2, SLC25A21, SORL1, SPC25, TCF3, TIMP2, TNFAIP8, TTC7B, TTLL7, TYROBP, UQCRH, UROD, ZKSCAN1

Column: mmc2.xlsx-StemCell_Genesets_2018-Unnamed_140
Caption: (Figure S6C). Direct, pairwise comparison of gene set enrichment analysis (Schwarzer et al., 2017) (**Table S3**)  Table S3. Gene Sets for Gene Set Enrichment Analysis
Genes (70): ADGRG6, ARPC5L, ATP5PF, AURKB, B4GALT1, BCL11A, BHLHE23, C6orf62, CD300LF, CFP, CHAF1B, CPEB2, CYBB, DENND5A, DGKI, DLX1, DNM1, EMILIN2, EMP1, EPAS1, EPS8, ERG, FGD4, FGFR2, GAB2, GAS7, GDF15, GLIPR1, GUCY1A1, HTR1A, IDS, IGF2BP3, KBTBD3, KCNC2, KCND3, LEPROTL1, LYZL1, METTL14, MMP1, NAA35, NAAA, NIBAN3, NLK, NPTXR, OLFM2, OTULINL, PABPC4L, PCSK5, PLCG1, PLEKHN1, POSTN, PRC1, PRR15, PRSS16, RHOBTB1, RPS18, S100A6, SH3BP4, SLC44A4, SNCA, SOCS3, SSBP2, TMEM255A, TMEM97, TNFSF13B, TNNC1, TPCN1, USP13, VEGFC, VPREB3

Column: mmc2.xlsx-StemCell_Genesets_2018-Unnamed_141
Caption: (Figure S6C). Direct, pairwise comparison of gene set enrichment analysis (Schwarzer et al., 2017) (**Table S3**)  Table S3. Gene Sets for Gene Set Enrichment Analysis
Genes (67): ANPEP, ASPH, ATP2A1, BAHCC1, BDH2, BEX3, BICD1, BTN2A1, CD151, CEP41, CRB3, DDX54, DGKG, DUSP6, EPHA5, FAM110C, FAM81A, FARSA, FOS, GABRE, GCOM1, GMNN, HDGFL2, HLA-F, IDS, IL6ST, KCNJ5, KCNK5, MAF, MCM4, NAAA, NABP1, NCF4, NETO2, NKG7, NR2C1, NXF3, OCLN, OIP5, OSM, PDIA5, PLSCR1, PPP1R35, PPP2R1B, PRDX4, PRELID2, PRX, PSMB6, RBM14, RHOG, RILP, SCP2, SERPINE1, SLC25A27, SPATS2L, TC2N, TCAF1, TGIF2, TREM1, TRIM54, TRPC1, UBXN6, VSNL1, WDR45, YIF1B, ZBTB32, ZNF525

Column: mmc2.xlsx-StemCell_Genesets_2018-Unnamed_142
Caption: (Figure S6C). Direct, pairwise comparison of gene set enrichment analysis (Schwarzer et al., 2017) (**Table S3**)  Table S3. Gene Sets for Gene Set Enrichment Analysis
Genes (67): ALOX5, ASB4, ATP5MC3, BIRC2, BMPR2, C9orf40, C9orf72, CATSPER1, CD34, COBLL1, CPT1A, CREB3L1, CREB5, CXCL16, DCP2, DDR1, DEPDC1B, DHRS13, EGF, EPHA7, FAM20C, FAT1, FJX1, GLUL, GNAI1, GPR18, GTF2E2, HBQ1, HSF4, IFNB1, INO80B, IRS1, KCTD9, LPGAT1, MAGEA1, MMP16, MPZL2, MYCT1, NEK3, NTRK1, NUPR1, OR4K14, P4HB, PCP2, PHC2, PIAS2, PLXNA3, PROCR, PTGS1, PTPRC, PTPRU, REC8, SFRP1, SLC15A3, SLC5A3, SMAGP, SORL1, STK26, STK32B, SYS1, TRAT1, TSPAN7, TTC7A, TUBB1, UQCR11, WLS, XCL1

Column: mmc2.xlsx-StemCell_Genesets_2018-Unnamed_143
Caption: (Figure S6C). Direct, pairwise comparison of gene set enrichment analysis (Schwarzer et al., 2017) (**Table S3**)  Table S3. Gene Sets for Gene Set Enrichment Analysis
Genes (64): AASS, ADGRL2, ARTN, CASP1, CD68, CMTM3, COXFA4L2, CPA3, CRIM1, CTDP1, CTNNAL1, DBNL, DDAH1, DENND2D, DHRS7, EDNRB, EPCAM, ERBB4, FAT3, GNA15, GPT, GPX1, HACD1, HOXA9, IGFBP7, ITGA6, JAM3, KLF10, KY, LBP, LDB2, LTBP3, MAGI1, MGAT4B, MYF5, NAIP, NEK2, NEU2, NPAS2, NTN1, OCIAD1, PF4V1, PLAGL1, PLCB1, POGLUT2, PPBP, PRDM5, PROSER2, PRSS16, PTPRE, PWWP2A, RAD51, SCNN1G, SDC4, SIRPA, SLC14A1, SNX5, STX11, SUCO, SYK, TMEFF2, TMEM45B, TRO, XRN1

Column: mmc2.xlsx-StemCell_Genesets_2018-Unnamed_144
Caption: (Figure S6C). Direct, pairwise comparison of gene set enrichment analysis (Schwarzer et al., 2017) (**Table S3**)  Table S3. Gene Sets for Gene Set Enrichment Analysis
Genes (67): ACSS2, ADGRL2, ADIPOR1, AKAP13, AKR1C2, ALB, AMOTL2, BANF1, BAZ2B, C22orf42, CDC25C, CFAP276, CNR1, CRIP2, CTSA, DNMT3A, DPYD, EBF3, ESX1, ETV5, FBLN5, GNG7, HAAO, HEMGN, HERC6, HMGB2, IFIT5, KCNMA1, KIF20A, KIF3A, KIR2DL4, KLF4, LILRA2, LRRC57, MAOB, MCUR1, MEGF9, MMP16, NCALD, NPR3, NTF4, NXPH4, ODF2, OR4B1, PABPC4L, PARP8, PDE4DIP, PLCB4, PLEKHH1, PLPP7, PLTP, PROCR, PRUNE2, RASGRP2, RET, RGS16, RNF220, SAT1, SCN3B, SELENOW, TMEM200A, TMEM97, TNP1, TRH, TRIM29, TRPM2, UBA1

Column: mmc2.xlsx-StemCell_Genesets_2018-Unnamed_145
Caption: (Figure S6C). Direct, pairwise comparison of gene set enrichment analysis (Schwarzer et al., 2017) (**Table S3**)  Table S3. Gene Sets for Gene Set Enrichment Analysis
Genes (62): ANXA5, AP1AR, ARFGEF1, ASGR1, ASPM, BIN2, CARMIL1, CD180, CD63, CDK6, CSF1, DHFR, EEF1B2, EPSTI1, EVX1, F11R, FBN2, GNAZ, GTF2B, HHEX, HLA-DQA1, IFI6, IFITM1, KIFC1, MCM5, MECP2, MLF2, MRPL33, MXD1, NDRG4, NIPBL, NKX3-1, NR4A2, NRARP, NRN1, NXNL2, OLFM1, OTUD7B, PDIA6, PDZD11, PKP3, PLAGL1, PLIN4, PPOX, PSMD5, PTCH1, RBP1, RHAG, RUNX2, S1PR3, SESTD1, SFT2D2, SLC14A1, SLC25A1, SLC39A14, SRC, TRIM36, USP32, VASN, ZFHX4, ZNF436, ZP3

Column: mmc2.xlsx-StemCell_Genesets_2018-Unnamed_146
Caption: (Figure S6C). Direct, pairwise comparison of gene set enrichment analysis (Schwarzer et al., 2017) (**Table S3**)  Table S3. Gene Sets for Gene Set Enrichment Analysis
Genes (63): ADIPOR1, ANKRD46, ATCAY, AVPR1B, B3GNT5, BNIPL, BTLA, CACNB2, CAVIN4, CDKN1A, CLEC11A, CNGA3, CSGALNACT1, CSPG5, DCAF11, DIAPH2, DMXL2, DSE, EREG, EVX2, FBXO11, FFAR3, HOXD12, HPGDS, IGF1R, JCHAIN, KIN, KLK1, LEPROTL1, MAP7, MCM7, MEGF9, MOV10, MYC, MYLK, NDN, NRG4, NUDT11, NUDT15, PLEC, PMVK, PPP1R36, PTGFRN, RARA, RBPMS, RCSD1, RDH10, RIMS3, RRAD, SH3TC1, SIL1, SLC16A9, SPAG16, STK17B, TNFRSF10B, TNFSF10, TNS3, TNS4, VWA3B, WDR90, WIPI1, XDH, XK

Column: mmc2.xlsx-StemCell_Genesets_2018-Unnamed_147
Caption: (Figure S6C). Direct, pairwise comparison of gene set enrichment analysis (Schwarzer et al., 2017) (**Table S3**)  Table S3. Gene Sets for Gene Set Enrichment Analysis
Genes (66): AK3, APCDD1, B4GALT4, BAALC, CCDC32, CCKAR, CD28, CD53, CDKN2D, CES4A, CNTFR, COLGALT2, CSRP2, CYSLTR2, DUSP1, ELMO1, ENC1, ENO1, FBN1, FGF20, FGF9, FPR1, GBP3, HSPG2, IFT57, KCTD6, KLF16, LRBA, LYZL4, MCTP1, MEF2C, MRPL12, NAIP, NLRC4, NRBP2, OPHN1, OR52E2, PCBD1, PCYOX1L, PHLDB2, PLIN5, POC1A, PTGR1, PTK2, RGP1, RHD, RNASE4, SELL, SLC22A16, SLC66A2, SLFN11, SOX10, SPATA22, SPON2, SYNE1, THBS1, TMEM151B, TMEM200A, TUBB1, UBE2D1, VPREB1, XCL2, ZFPM2, ZMAT3, ZNF266, ZNF780B

Column: mmc2.xlsx-StemCell_Genesets_2018-Unnamed_148
Caption: (Figure S6C). Direct, pairwise comparison of gene set enrichment analysis (Schwarzer et al., 2017) (**Table S3**)  Table S3. Gene Sets for Gene Set Enrichment Analysis
Genes (62): ALDH1A1, ALDOA, AP1B1, ARHGAP20, ATP11C, C1QTNF4, C3AR1, CALHM2, CALML4, CD226, CD3D, CORO1A, CORO6, CTBP2, DGCR8, EMX1, FBN2, FITM2, FURIN, H2AC11, HBM, HERC5, HIP1R, HK3, HOXA10, INKA2, IRAG1, JTB, KLHL2, LAPTM4A, LMOD1, LTA4H, MEIS1, MLLT3, MXD3, MYO19, NCF1, NR2E1, NREP, PAQR9, PCCB, PDCD2L, PHOSPHO2, PI4KA, PITX3, PRKAR1B, PRNP, PRSS16, PTGER3, PYCR1, RCAN1, RGS3, RNASE2, RNF19B, SDHC, SLC39A8, TIE1, TMEM38B, TOX, TRIM22, UPP1, ZNF233

Column: mmc2.xlsx-StemCell_Genesets_2018-Unnamed_149
Caption: (Figure S6C). Direct, pairwise comparison of gene set enrichment analysis (Schwarzer et al., 2017) (**Table S3**)  Table S3. Gene Sets for Gene Set Enrichment Analysis
Genes (60): AGT, ASIC4, ATP2C1, CCR4, COL12A1, CRIP1, CTNNA1, CXorf38, DHRS1, DSEL, EXOC8, GFOD2, GLIPR1, HACD4, HBEGF, HDAC1, HLA-DMA, HMGCR, ID3, IL1B, ITSN1, KLF2, KNTC1, LDHA, LUC7L3, MATN2, MCM7, MMP12, MPO, MYB, NDUFS3, NPPC, NR4A3, OASL, OLFML2A, PARN, PITX1, PRG2, PRPF40B, PTK2, PYGL, PYHIN1, RAB3IP, RCN1, RIOK3, RS1, RTN1, RYR3, SASH3, SLC14A1, SLCO3A1, SMTN, SOX18, SP3, SPC25, TPX2, VCAN, VPREB1, ZFHX3, ZNF124

Column: mmc2.xlsx-StemCell_Genesets_2018-Unnamed_150
Caption: (Figure S6C). Direct, pairwise comparison of gene set enrichment analysis (Schwarzer et al., 2017) (**Table S3**)  Table S3. Gene Sets for Gene Set Enrichment Analysis
Genes (61): ABCA1, ACKR3, ADAMTS3, ADRB3, AHCTF1, ATP2B1, ATPAF2, CEP112, CES4A, CTSH, CXADR, CYSTM1, DDB2, DIO3, DPEP2, EFCAB7, EIF2A, ELL2, FEV, HHIP, HIPK2, HOXA5, IL18, LDB2, LMAN2, LSM10, MAN2B1, MAPK8IP2, MCHR2, MMRN1, MSN, MTX1, NAMPT, NECTIN2, NFIA, NLRP1, NPHS1, NXN, ORMDL3, PARD3B, PBOV1, PDCD11, PDE10A, PI4KB, PPP4R4, PTF1A, PYGM, QPCT, RAB11FIP2, RGS1, SCPEP1, SERPINE2, SH3BGRL2, SLC39A4, THBS1, TLE6, TMEM45A, VSIG4, YES1, ZNF467, ZNF618

Column: mmc2.xlsx-StemCell_Genesets_2018-Unnamed_151
Caption: (Figure S6C). Direct, pairwise comparison of gene set enrichment analysis (Schwarzer et al., 2017) (**Table S3**)  Table S3. Gene Sets for Gene Set Enrichment Analysis
Genes (57): ABRAXAS2, ARL6, ARMCX3, ATP2B2, BCAS2, CCR2, CEP162, CHIC1, CIB2, CLEC9A, CLU, CTNNAL1, CTTNBP2NL, CYB561, DNAJC1, EML6, ENO2, ERMAP, FHL2, FLNC, GPM6B, HDAC7, HOXB2, LMLN, LOXHD1, MORF4L2, NAXE, NOTUM, OAS2, OBSL1, OSBPL5, PELI1, PLXNA1, PPP1CA, PPT1, PSMD6, PTGS1, PYROXD2, RAB17, REPS2, RPL10A, SAT2, SDC4, SLC22A3, SLC24A3, SLC2A3, SLC38A1, SLC5A10, SSH2, TJP2, TKT, TLE1, TMEM38B, TRIP6, TUBA4A, UROS, ZNF835

Column: mmc2.xlsx-StemCell_Genesets_2018-Unnamed_152
Caption: (Figure S6C). Direct, pairwise comparison of gene set enrichment analysis (Schwarzer et al., 2017) (**Table S3**)  Table S3. Gene Sets for Gene Set Enrichment Analysis
Genes (56): ABCA13, ADAM18, AP5B1, ATAD5, BAALC, CASP6, CEP44, CIDEB, CLEC4G, COL24A1, CX3CL1, DHX9, DOCK10, ENSA, ERG, F5, FGF3, FITM2, FLRT2, FOXD2, GPM6A, IL13RA1, IL17RA, KCNQ5, KIAA1191, LFNG, LNPEP, MBNL1, MMP8, MTSS2, NCAPD3, NLRP6, OAZ2, P2RY2, PAWR, PCGF5, PDZK1IP1, PFKFB3, PFKM, PGD, PKD2, PLEK, PRSS50, RAB19, RABGGTB, SHARPIN, SLC34A3, SLC39A11, SP3, SRI, TANK, TFPI, TMEM158, TSR3, TUBA3C, VIPR1

Column: mmc2.xlsx-StemCell_Genesets_2018-Unnamed_153
Caption: (Figure S6C). Direct, pairwise comparison of gene set enrichment analysis (Schwarzer et al., 2017) (**Table S3**)  Table S3. Gene Sets for Gene Set Enrichment Analysis
Genes (58): AK2, ANKRD28, ANKRD9, AREG, BTLA, CCDC88A, CDKN1A, CFAP251, CISD1, COL5A1, CXXC4, CYFIP1, DACH1, DDIT3, DLK2, DNM1L, DYNLT3, EPB41, ERICH5, ERLIN2, EXOG, FGF5, FLT1, FOXM1, FRMD4B, GEMIN6, GULP1, IGHMBP2, ITPKB, MSL1, MYBPC3, NAAA, NAGS, NEK2, NKX2-6, NPR2, NTRK1, PARD6A, PCP4, PHF3, PIDD1, PRKCA, PTPRE, RAB38, RARRES1, RCCD1, RPS6KA6, SFXN5, SGMS2, SLC36A1, SMOX, SP110, SYTL4, TARBP1, TGFBI, TNFSF4, WLS, ZNF529

Column: mmc2.xlsx-StemCell_Genesets_2018-Unnamed_154
Caption: (Figure S6C). Direct, pairwise comparison of gene set enrichment analysis (Schwarzer et al., 2017) (**Table S3**)  Table S3. Gene Sets for Gene Set Enrichment Analysis
Genes (60): ABHD5, ALDH1A1, ANKRD17, APRT, ARHGEF10L, ARMC7, ATP6V0C, BACC1, BIRC5, BRCA1, CAPN2, CBLN4, CD244, CD34, CHAF1B, CHRNA3, CISD2, CSF3R, CYB561, CYBB, CYP19A1, DNAJB2, EFNA1, ERRFI1, EXOC3L2, FBXO2, FGF8, FLT3, FSTL1, FZD6, GPR88, H1-4, HECA, IQSEC3, LRRC40, MEIS1, MUC1, MYB, MYOG, NKX2-5, PIGF, PLPP5, PSMB9, RCN3, RGL2, RNF130, RNF2, RNF32, SDHAF1, SH2D3C, SMAD7, SPRYD7, TAF1B, TCEAL9, TTC7B, UBE2T, UBE2V2, UNG, XPR1, ZNF609

Column: mmc2.xlsx-StemCell_Genesets_2018-Unnamed_155
Caption: (Figure S6C). Direct, pairwise comparison of gene set enrichment analysis (Schwarzer et al., 2017) (**Table S3**)  Table S3. Gene Sets for Gene Set Enrichment Analysis
Genes (54): ABHD3, ADGRG6, APBB1, APOBEC3C, BCL11A, BNC1, CD34, CEACAM6, CGGBP1, CLCN3, CLDN1, CPA3, CSF1R, CYP27A1, DYDC1, EPHB3, FGF9, FMN2, FZD10, GBP4, GKAP1, GMNN, GUCY1A1, IFI35, IGLL1, KIF20A, LRSAM1, LYVE1, MAL, MGLL, MYCT1, NKX2-3, NLRP3, NPPB, PANX2, PF4, PICALM, PLA2G2D, PLA2G4A, PLAAT2, PLPP5, PPP4R1, RAB32, RGS11, RGS7BP, SIPA1L2, SMAP1, SPACA6, STK17B, TBC1D4, TFR2, TSPAN4, UTRN, XRCC2

Column: mmc2.xlsx-StemCell_Genesets_2018-Unnamed_156
Caption: (Figure S6C). Direct, pairwise comparison of gene set enrichment analysis (Schwarzer et al., 2017) (**Table S3**)  Table S3. Gene Sets for Gene Set Enrichment Analysis
Genes (57): ANXA4, BCAT1, BCKDHA, BLNK, C6orf89, CCT5, CD44, CNTLN, CRHBP, CYP2S1, DCUN1D1, DRC8, DUSP3, ESAM, FADS2, FCER1G, FGFR3, FNDC1, FOXA3, GNAI1, GPR35, H2AC15, H3C7, H4C2, HAND2, HNRNPAB, HSBP1L1, IL17RE, INSIG1, ITGB2, LHFPL6, LSM2, MMP28, MRPS24, MYO1E, NEO1, NEUROG3, NKX2-1, OXLD1, PBK, PCBD1, PDIA5, PLCG2, PLXNA2, PNMT, PRR23C, RIGI, RNASE4, SCO2, SIRPA, SKI, SPIRE1, SYF2, TMLHE, TSPAN4, WNT10B, ZNF652

Column: mmc2.xlsx-StemCell_Genesets_2018-Unnamed_157
Caption: (Figure S6C). Direct, pairwise comparison of gene set enrichment analysis (Schwarzer et al., 2017) (**Table S3**)  Table S3. Gene Sets for Gene Set Enrichment Analysis
Genes (57): ARMCX3, ASCC3, CARD19, CCNE2, CD40LG, CTAG2, CYP46A1, CYSLTR1, DRAM2, E2F8, EDN3, EGR3, EN2, ETS2, FLI1, FOXN3, GATAD2B, GGT7, HOXA2, HOXA5, HSD17B2, IL6R, KCNH3, LAT, LRPAP1, LUC7L, MAP7, MFAP3L, MOCOS, NBAS, NFE2, NGFR, NINJ1, NKX1-2, NPC2, OAS1, PLEK, PLK4, PREX2, RNF43, RSPH9, RTN1, SACS, SAMD15, SAMD3, SERPINE1, SLC35D1, SLC35G2, SP140, SPAG1, TESMIN, TFRC, THY1, TLN1, TNS3, TRAPPC5, ZNF766

Column: mmc2.xlsx-StemCell_Genesets_2018-Unnamed_158
Caption: (Figure S6C). Direct, pairwise comparison of gene set enrichment analysis (Schwarzer et al., 2017) (**Table S3**)  Table S3. Gene Sets for Gene Set Enrichment Analysis
Genes (57): ARMCX2, ART4, ATP5ME, AURKA, CDCA2, CMPK2, CNRIP1, CRB3, CSTF2T, CYP2A7, DYNLT3, EMILIN1, EMP1, ERMN, FBH1, FLRT2, FOXD4L1, FRMD3, GH2, GLIPR2, GLRA1, GUCY1A1, HADH, HBD, INSIG1, ITPR3, LAMP2, LAP3, MPDZ, NAAA, NETO2, NEXN, NKAIN4, NR2E3, NRXN3, NTN4, PABPC4, PAX3, PLAU, PLIN3, PLS3, PPARG, PPP2CB, RPGRIP1, RPP14, SAMSN1, SIGLEC7, SLC18A2, SLC6A9, TEDC1, TIMP2, TMEM144, TPSAB1, TYMS, UBE2B, ZBTB17, ZIC1

Column: mmc2.xlsx-StemCell_Genesets_2018-Unnamed_159
Caption: (Figure S6C). Direct, pairwise comparison of gene set enrichment analysis (Schwarzer et al., 2017) (**Table S3**)  Table S3. Gene Sets for Gene Set Enrichment Analysis
Genes (55): ABR, ADAM17, ADH5, AMY2B, APOBEC1, ASRGL1, C3orf80, CD300A, CD74, CDX2, CENPE, CITED2, CTF1, CTSL, CYTH1, DIO2, EGF, ERO1B, FLT1, FRMD4B, GRB7, H3C8, HACL2, IPO11, MAF1, MEF2C, MRPL41, NCF2, NGFR, NSUN7, PDZD2, PLAUR, PLXNA2, PNMA6A, POGLUT1, RAB13, RMP64, RPAIN, S1PR3, SCAI, SELENOP, SERPINB3, SLC7A6, SMTNL2, SORL1, SUCO, SURF4, TAS2R4, TGFBR3, TLE3, TMEM216, TNS3, XDH, XPNPEP1, ZNF451

Column: mmc2.xlsx-StemCell_Genesets_2018-Unnamed_160
Caption: (Figure S6C). Direct, pairwise comparison of gene set enrichment analysis (Schwarzer et al., 2017) (**Table S3**)  Table S3. Gene Sets for Gene Set Enrichment Analysis
Genes (55): ALPK1, ALPP, AMY2B, BMP6, CARS1, CASP2, CDC6, CRISPLD1, CTTNBP2, DEPDC1, DNAJC22, DNMT3B, DUSP2, EPOR, FAM181A, FLT3, FST, GAS7, GFAP, GIMAP5, HNF1B, IFIT2, LDB3, LRRC71, MAN1B1, MAP1A, MICAL3, MPPE1, MRC1, MTCL2, NFIX, NR4A2, NRBF2, NT5M, PITPNB, PLCB1, PLXNA3, POU3F4, PRAM1, PTPN21, RNF144B, SCX, SDHD, SEZ6L2, SGK1, SMURF2, SRSF3, STRIP2, TFEC, TM6SF1, TMCC3, TSNAXIP1, UBLCP1, VAX1, ZBED3
